Source: Rummagene, which extracts columns of genes from supplementary tables. Genes are given as human symbols even where the study used another organism, and not in the table's order.

Genes (24): CCDC33, PSCA, CELA3B, KRT24, CLDN18, IRX1, AMY2A, SFTPA1, NKX2-8, ATP12A, UPK1B, PNLIPRP1, CCNO, CTRB1, PRSS2, CPA1, CTRC, SPINK5, CRLF1, C21orf58, SFTPA2, RAG2, CELA2A, NKX2-1
Column: v1.xml-Table_3-Gene_name

Genes (8): SUSD2, ACE, APOA1, MEP1A, SLC5A11, SLC34A2, ALPI, MME
Column: v1.xml-Table_4-Gene_name

Genes (72): NFATC3, GRB2, UBE2J1, PIK3CB, KLHL22, UBE2G1, WWP1, PAK3, STIM1, SNAP23, UBE3A, CBLB, UBE2R2, REL, MALT1, PAK1, PTPN11, ARIH2, YWHAB, BTBD6, AP1G1, YES1, PRKCB, SH3RF1, FBXL3, HACE1, ASB13, KLHL20, SEC24A, FYB1, RLIM, AP2A2, HRAS, CDC42, LNPEP, CDC34, UBE2A, PIK3R2, TRPC1, PIK3CD, SEC23A, SYK, PAK2, TRAF6, AP1M1, RAF1, SOS1, SIAH2, RICTOR, FZR1, AP1S2, FBXL8, KBTBD8, UBE2K, CD300C, CXADR, CUL1, TRIM71, PPP2CA, CTSD, AP2M1, RNF138, KLHL25, ARF1, AREL1, MTOR, NRAS, NFATC2, FBXO2, AKT1, KLHL9, DET1
Column: mmc1.docx-1-Gene_name_Homo_sapiens

Genes (74): PIK3CD, SOS1, SEC23A, PAK1, SIAH2, SNAP23, FOXG1, PTPN11, TRIM71, UBE2G1, UBE3A, FBXL3, STIM1, SEC24C, RAF1, PIK3R2, HRAS, RNF138, FBXO2, YWHAB, LNPEP, NFATC2, FZR1, YES1, ARIH2, AP1S2, PAK2, FYB1, UBE2R2, PPP2CA, PRKCB, FBXL8, AP1M1, RLIM, SH3RF1, NFATC3, MALT1, KLHL9, CDC34, HACE1, GRB2, TRAF6, CUL1, TRPC1, MTOR, KLHL20, RICTOR, UBE2K, DET1, BTBD6, WWP1, AKT1, UBE2J1, AP1G1, CTSD, REL, ASB13, PAK3, SEC24A, RAP1A, KBTBD8, CXADR, PIK3CB, AP2A2, ARF1, AREL1, KLHL25, SYK, UBE2A, KLHL22, CBLB, NRAS, CDC42, AP2M1
Column: mmc1.docx-1-Gene_name_Gallus_gallus

Paper: PMC13594961
